Paper: PMC8791930
Source: Rummagene, which extracts columns of genes from supplementary tables. Genes are given as human symbols even where the study used another organism, and not in the table's order.

Column: 41598_2022_5148_MOESM7_ESM.xlsx-Supplementary_Data_2_TCGA_BRCA-nuSNP_Gene_Symbol
Caption: Supplementary Data 4
Genes (55): ACAD9, ACADSB, ACSF3, ACSS3, ADCY10, ADGB, AGPAT4, AKAP10, ANXA2, ASAH1, ATP5F1C, ATRNL1, BBOX1, BCKDHB, BRINP3, COQ8A, DCAKD, DEPTOR, DGLUCY, DMAC1, DOCK8, EXOG, FHIT, GLYAT, HMGCL, IFI27, IMMP2L, KCNMA1, KLHL29, METTL17, MRPL36, MRPL9, MSRA, MYOM2, NAV2, NDUFA12, NUBPL, PAPSS2, PRKCE, PTCHD4, PYROXD2, SAMM50, SIRT5, SLC25A13, SLC25A21, SLC25A37, SND1, SPATA19, STARD13, SUGCT, TFAM, TUSC3, VPS13A, WSCD1, WSCD2

Column: 41598_2022_5148_MOESM12_ESM.xlsx-Supplementary_Data_8_TCGA_FoldC-Gene_Symbol
Caption: Supplementary Data 9
Genes (8): CRNN, CRYBA2, ELAVL4, GRIA3, IGFBP1, OTOP3, PIPOX, PROKR1
